Source: Rummagene, which extracts columns of genes from supplementary tables. Genes are given as human symbols even where the study used another organism, and not in the table's order.

Genes (1250): AAK1, ABCC1, ABCC5, ABCF1, ABCG1, ABRAXAS1, ABRAXAS2, ABTB1, ACAD9, ACADS, ACAT2, ACBD3, ACCS, ACOT7, ACSF2, ACSF3, ACSS1, ACTR1B, ACTR5, ADAM15, ADAM8, ADAT1, ADGRG1, ADRM1, AGAP2, AGRN, AHSA1, AIF1L, AK3, AK6, AKAP8L, AKIRIN2, AKNA, AKT2, ALDH4A1, ALDH7A1, ALG1, ALG13, ALPK3, ALYREF, ANAPC15, ANGEL2, ANKRD28, ANKRD33B, ANKRD36C, ANLN, ANP32E, ANXA2, AP1G2, AP1M1, APC, APMAP, APOC1, APOL2, APOO, ARF4, ARHGAP11A, ARHGAP15, ARHGAP25, ARHGAP30, ARHGAP45, ARID3B, ARID5A, ARL1, ARL16, ARL3, ARL6IP1, ARL6IP6, ARL8A, ARMC1, ARMC6, ARMCX1, ARMH1, ARPC1A, ARRDC2, ASAP2, ASF1B, ASPM, ASRGL1, ATAD2, ATAD3A, ATAD5, ATG13, ATG5, ATL3, ATP2A2, ATRIP, ATXN1L, AUNIP, AURKA, AURKB, B3GALT6, B4GALT5, BACE2, BACH1, BAP1, BARD1, BBS4, BCKDHB, BCL11A, BCL2L12, BEX1, BIRC5, BLM, BLOC1S1, BOD1, BOLA3, BORA, BORCS8, BPNT1, BPNT2, BRCA1, BRCA2, BRD7, BRI3, BRI3BP, BRMS1, BRWD3, BTG2, BTK, BUB1, BUB1B, BUB3, BUD31, C12orf75, C12orf76, C16orf54, C19orf38, C1orf122, C1orf35, C21orf58, C22orf39, C8orf58, C9orf40, CABIN1, CALD1, CAMKMT, CAMTA1, CAPG, CAPN10, CARD8, CARHSP1, CARM1, CASP3, CASP8AP2, CBFB, CBX1, CC2D1A, CCDC137, CCDC142, CCDC167, CCDC171, CCDC34, CCDC6, CCDC77, CCNA2, CCNB1, CCNB2, CCNE1, CCNL2, CCNQ, CCZ1B, CD300A, CD320, CD37, CD44, CD52, CDC20, CDC25A, CDC25B, CDC25C, CDC26, CDC45, CDC6, CDCA2, CDCA3, CDCA4, CDCA5, CDCA8, CDIP1, CDK1, CDK5RAP2, CDKN2AIP, CDKN3, CDS2, CDT1, CEBPG, CENPA, CENPE, CENPF, CENPH, CENPK, CENPL, CENPM, CENPN, CENPO, CENPS, CENPU, CENPV, CENPW, CEP15, CEP152, CEP55, CEP78, CFAP20, CFAP210, CFAP68, CHAC2, CHAF1A, CHAF1B, CHCHD1, CHEK1, CHEK2, CHLSN, CHORDC1, CHPT1, CHRNA5, CHTF18, CIB1, CIBAR1, CIC, CIP2A, CISH, CKAP2, CKAP2L, CKAP5, CKB, CKLF, CKS1B, CKS2, CLCN3, CLDN6, CLIC4, CLIP2, CLK4, CLPB, CLPX, CLSPN, CLTB, CLUH, CMC2, CMPK1, CMSS1, CNIH4, CNN3, CNOT3, CNRIP1, CNTROB, COL23A1, COL4A2, COLGALT1, COMMD1, COMMD4, COPRS, COPS3, COPS8, COQ2, COQ8B, COX17, CPOX, CPQ, CPSF6, CPSF7, CREB3, CREB3L4, CRIP2, CRK, CROT, CRTC2, CRYZL1, CSNK1G2, CSRP2, CSTF2, CTDSP1, CTNNAL1, CTSH, CTSZ, CTU1, CTU2, CXCL3, CYB5B, CYB5R5, CYLD, CYP2S1, CYRIA, CYSLTR1, CYTIP, CZIB, DALRD3, DCAF15, DCHS1, DCXR, DDB2, DDRGK1, DDX11, DDX24, DDX39A, DDX41, DEF6, DEF8, DEGS1, DEK, DELE1, DEPDC1, DEPDC1B, DGCR8, DHCR24, DHFR, DHRS4L2, DIAPH3, DIPK2B, DLGAP5, DNAH14, DNAJB6, DNAJC19, DNAJC4, DNAJC9, DNM2, DNMT1, DNTTIP2, DOCK8, DOK1, DONSON, DPH2, DPH3, DPM2, DPY30, DRAM1, DSCC1, DSN1, DSP, DTL, DTYMK, DYM, DYNC2I2, DYNLT3, E2F1, E2F6, EARS2, EBP, ECI1, ECSIT, EDIL3, EFNB2, EFTUD2, EID2, EIF2A, EIF2S1, EIF4E, ELMO1, ELOC, ELP1, EMD, EMG1, EMP3, ENAH, ENC1, ENDOG, EPB41L2, EPM2AIP1, EPS15L1, ERAP1, ERG28, ERO1B, ERVK3-1, ESCO1, ESCO2, EXO1, EXOC1, EXOC3L1, EXOSC3, EXOSC6, EXOSC8, EXOSC9, EZH2, FADS2, FAF1, FAIM, FAM107B, FAM114A2, FAM120A, FAM161A, FAM43A, FAM50B, FANCA, FANCD2, FANCG, FANCI, FBLN1, FBRSL1, FBXO5, FBXW7, FCGR2B, FCHO1, FEN1, FERMT2, FGD5, FIGNL1, FIRRM, FLNA, FLNB, FMR1, FN1, FNIP2, FOSB, FOXM1, FTSJ1, FTSJ3, FUCA1, FUT8, FXYD6, FYRD1, G6PC3, GALC, GALE, GALNT1, GALNT14, GALNT7, GANAB, GAPT, GART, GBA2, GBGT1, GCLM, GEN1, GGA3, GGH, GINS1, GINS2, GINS3, GINS4, GJA4, GJC1, GK, GLO1, GLRX3, GLRX5, GMNN, GMPPB, GNPTAB, GOLGA4, GPAA1, GPAT3, GPAT4, GPN3, GPR137, GPSM2, GPT2, GPX8, GRB10, GRK6, GSK3A, GSTM3, GTF2F1, GTF2H5, GTF3C3, GTPBP3, GTSE1, GUCY1A1, H1-1, H2AC25, H2AC6, H2AX, H2BC18, HACD3, HADH, HAPLN1, HAPLN3, HAPSTR1, HAT1, HAUS5, HAUS7, HAUS8, HAX1, HBE1, HDDC2, HDGF, HELLS, HELZ, HERC1, HES1, HES4, HEXB, HGH1, HIGD1A, HIKESHI, HIPK2, HIRIP3, HJURP, HMG20B, HMGB2, HMGB3, HMGCS1, HMGN5, HMMR, HNRNPUL2, HOPX, HPCAL1, HPRT1, HRAS, HSCB, HSD17B11, HSPA4, HSPH1, HTRA3, HTT, HYAL2, IAH1, ICAM4, ICMT, IDI1, IER3IP1, IER5, IFNGR2, IFT22, IFT25, IFT27, IGDCC3, IGFBP2, IGFBP4, IKBIP, IL16, IMMP1L, INAFM1, INCENP, INIP, INO80, INO80C, IPO8, IRAG2, ITGAE, ITGB1BP1, ITGB3BP, JAML, JMJD8, JOSD2, JPT2, KANSL3, KAT5, KAT6B, KAT7, KCTD17, KDR, KHSRP, KIF11, KIF15, KIF20A, KIF20B, KIF22, KIF23, KIF2C, KIF4A, KIFC1, KLHL9, KMT5A, KNL1, KNSTRN, KPNA2, KRCC1, LACTB, LAGE3, LAMP1, LARP4, LAS1L, LDLR, LETM1, LGMN, LIG1, LMNB1, LMNB2, LPAR6, LPIN1, LRPAP1, LRR1, LRRC40, LRRC57, LRRC59, LSM1, LYAR, LYSMD2, LZIC, MAD2L1, MAD2L2, MAGOHB, MAGT1, MAN1A2, MANF, MAP1B, MAP1LC3A, MAP2K2, MAP3K13, MAP3K20, MAP4K4, MAPKAPK5, MAPRE2, MBD3, MBD4, MCCC1, MCM10, MCM2, MCM3, MCM4, MCM5, MCM6, MCM7, MCM8, MCMBP, MCTS1, ME3, MEA1, MED24, MED27, MED31, MED7, MELK, METTL25B, METTL26, MFGE8, MFN1, MGME1, MGST3, MIEN1, MIMS1, MIS12, MIS18A, MIS18BP1, MIX23, MKI67, MKS1, MLEC, MLF1, MLH1, MLLT11, MLLT3, MLXIP, MMAB, MMRN1, MMS22L, MND1, MNS1, MORN2, MOSPD2, MPC1, MPZL1, MRFAP1L1, MRPL17, MRPL18, MRPL27, MRPL36, MRPL50, MRPS15, MRTO4, MSH3, MSI2, MSMO1, MSRA, MSRB1, MTA1, MTA2, MTCH2, MTERF2, MTERF3, MTFP1, MTHFS, MTIF2, MTX1, MVK, MXD3, MYBL2, MYCBP2, MYEF2, MYG1, MYL9, MYLIP, MYO18A, MYO19, MZT1, NAA25, NADK2, NAE1, NAGK, NANS, NAP1L5, NAT14, NAXE, NCAPD2, NCAPD3, NCAPG, NCAPG2, NCAPH, NCF4, NCKAP1L, NCLN, NCOA4, NDC1, NDC80, NDUFA3, NDUFA5, NDUFA6, NDUFAF5, NDUFB6, NECAP2, NEDD4L, NEK2, NEK4, NET1, NETO2, NFATC2IP, NFIB, NFKBIA, NFKBIZ, NHERF2, NIF3L1, NINJ2, NIPA2, NIPSNAP1, NIPSNAP2, NKG7, NLRX1, NNAT, NOA1, NOM1, NOP16, NOTCH1, NPC2, NPEPPS, NPR3, NR2C2AP, NRGN, NRIP1, NSD2, NSMCE4A, NT5DC2, NTAN1, NUBP2, NUDCD2, NUDT1, NUDT15, NUDT21, NUDT5, NUDT8, NUF2, NUP50, NUP62, NUP85, NUP93, NUP98, NUSAP1, OBI1, ODC1, ODR4, OIP5, ORC3, ORC6, OTUD4, P2RX1, P4HTM, PABPC4, PAK1IP1, PALM, PAQR3, PAQR4, PAQR6, PARP11, PARP2, PARPBP, PARVA, PBK, PCGF2, PCLAF, PCMT1, PCMTD2, PCNA, PCYT2, PDCD7, PDIA4, PDS5A, PDZD8, PEA15, PFDN1, PGAM5, PGP, PGRMC2, PHC2, PHF12, PHF19, PHGDH, PHYKPL, PIAS4, PIGP, PIGT, PIN1, PITHD1, PITPNA, PKMYT1, PKNOX1, PLAG1, PLB1, PLCB2, PLD4, PLEC, PLK1, PLOD1, PMAIP1, PNPLA4, PNRC1, POC1A, POLA2, POLD1, POLE2, POLE3, POLE4, POLR1A, POLR1G, POLR2E, POLR2K, POLR3A, POLR3C, POLR3H, POLR3K, POP7, POU2F2, PPCS, PPFIA3, PPIF, PPIL1, PPP1R14B, PPP1R15A, PPP2R5A, PRADC1, PRC1, PRCC, PRCP, PRDM16, PRIM1, PRKACA, PRKACB, PRKAR2B, PRMT9, PRPF38A, PRPS1, PRPS2, PRPSAP2, PRR11, PRR14L, PRSS23, PRXL2A, PRXL2B, PSEN2, PSMA6, PSMB10, PSMC3, PSMC3IP, PSMD1, PSMD10, PSMD12, PSMD14, PSMG1, PSPH, PSTPIP1, PTAFR, PTBP2, PTCD3, PTGS1, PTOV1, PTP4A2, PTPN6, PTTG1, PUM2, PURB, PUS1, PUS10, PXMP2, PYURF, RAB11B, RAB27B, RAB31, RAB37, RAB5A, RABEP2, RABL6, RAC3, RACGAP1, RAD1, RAD18, RAD21, RAD51AP1, RAD51C, RAD54L, RAD9A, RAI14, RANGAP1, RAP1A, RAPGEF2, RARA, RARRES2, RASIP1, RBBP8, RBM33, RBM42, RBM5, RBMXL1, RCC1, RCC2, REC8, RECK, REEP4, REXO2, RFC1, RFC3, RFC4, RFC5, RFWD3, RFX3, RGS16, RHOB, RHOF, RMI2, RNASE1, RNASEH1, RNASEH2A, RNASEH2B, RNASEH2C, RNF114, RNF115, RNF138, RNF187, RNF26, RNF34, RP2, RP9, RPA1, RPA3, RPL39L, RPP30, RRM1, RRM2, RRP1, RRP7A, RSBN1, RSRC1, RTKN2, RTL10, RYBP, S100A10, S100PBP, SACK1D, SAE1, SAFB2, SAP30, SAP30BP, SAR1B, SBNO1, SCAMP4, SCD, SCFD1, SCYL1, SDF2L1, SELPLG, SENP5, SERTAD1, SF3A1, SF3A3, SFT2D2, SFT2D3, SGO1, SGO2, SH3BP5L, SH3GLB2, SHARPIN, SHCBP1, SHE, SHMT1, SHQ1, SKA1, SKA2, SKA3, SKP2, SLA, SLBP, SLC16A9, SLC17A9, SLC1A5, SLC25A26, SLC25A4, SLC2A4RG, SLC2A8, SLC35B1, SLC39A1, SLC39A3, SLC39A7, SLC43A3, SLC4A2, SLC5A6, SLC66A1, SLC71A2, SLF2, SLFN13, SMAD1, SMAD2, SMC1A, SMC2, SMC3, SMC4, SMC6, SMIM12, SMTN, SMU1, SNF8, SNRNP25, SNRPA1, SOCS4, SORT1, SOS1, SP110, SPAG5, SPARC, SPATA20, SPATA33, SPATA7, SPATS2L, SPC24, SPC25, SPCS3, SPDL1, SPECC1, SPINDOC, SPOPL, SPPL3, SPRING1, SPTSSA, SQLE, SQSTM1, SRM, SRPRB, SRRD, SRRT, SS18L2, SSNA1, ST3GAL1, STAT1, STAT5A, STAT6, STK24, STK38, STRN4, STX16, STX4, SUMO3, SUSD3, SUV39H2, SUZ12, SVIL, SVIP, SVOPL, SWI5, SYTL1, SYTL4, SZRD1, TAMM41, TANC2, TAOK3, TBC1D10C, TBC1D4, TBCB, TBPL1, TBXA2R, TCEAL9, TCERG1, TCF19, TCHP, TCOF1, TEAD4, TEDC1, TEDC2, TELO2, TESMIN, TET1, TEX30, TEX9, TFDP1, TFRC, THAP2, THAP7, THG1L, THOP1, THUMPD2, TIMELESS, TIMM10, TIMM17A, TIMM17B, TIMM9, TIPIN, TK1, TMEM106C, TMEM109, TMEM126A, TMEM160, TMEM167A, TMEM185B, TMEM203, TMEM205, TMEM214, TMEM222, TMEM237, TMEM259, TMEM41A, TMEM43, TMEM50B, TMEM51, TMEM69, TMEM91, TMEM97, TMPO, TMSB15A, TNFRSF10B, TOGARAM1, TOM1, TOMM5, TOP2A, TOP3A, TOR3A, TPGS2, TPST2, TPX2, TRAF3IP3, TRAF7, TRAIP, TRANK1, TRAPPC2L, TRIAP1, TRIP11, TRIP13, TRMT10C, TRMT2A, TROAP, TRPC4AP, TRRAP, TRUB1, TSEN15, TSFM, TSPAN13, TSPAN17, TSPAN2, TSPAN32, TSTD1, TTK, TTLL12, TUBB2B, TUBB4B, TUBB6, TUBG1, TUSC3, TUT4, TXNL4A, TXNRD1, TYMS, TYW2, UBE2A, UBE2C, UBE2F, UBE2H, UBE2J1, UBE2M, UBE2Q2, UBE2S, UBE2T, UBE2V2, UBE3B, UBE4B, UBIAD1, UBXN11, UCHL3, UCK1, UFD1, UFL1, UFSP2, UGDH, UHRF1, UNC13D, UNG, UQCC3, USP1, USP12, USP13, USP34, USP37, USP5, UTP18, VAT1, VBP1, VCF2, VGLL4, VOPP1, VPS39, VPS4A, VRK1, WAS, WDHD1, WDR41, WDR45, WDR46, WDR54, WDR76, WDR82, WEE1, WHR1, WIZ, WRAP53, WWC2, XKR8, XPO5, XRCC2, XXYLT1, YEATS2, YEATS4, YPEL5, ZBED3, ZBTB48, ZCCHC17, ZFC3H1, ZFP36, ZFTRAF1, ZGRF1, ZMYM2, ZMYM5, ZMYND19, ZNF138, ZNF181, ZNF205, ZNF260, ZNF267, ZNF317, ZNF322, ZNF35, ZNF354A, ZNF467, ZNF574, ZNF581, ZNF662, ZNF667, ZNF672, ZNF766, ZNF814, ZNF90, ZNRD2, ZRANB3, ZSCAN18, ZWINT, ZXDC
Column: develop-152-205108-TableS4.xlsx-Table_S4-Differentially_Expressed_genes_HSPC1_vs_HSPC2; develop-152-205108-TableS4.xlsx-Table_S4-Unnamed_7

Paper: PMC12669970
